Paper: PMC8551415
Source: Rummagene, which extracts columns of genes from supplementary tables. Genes are given as human symbols even where the study used another organism, and not in the table's order.

Column: mmc1.doc-0-Gene
Caption: Multimedia component 1
Genes (23): RPS6KB1 ACTB SLC7A7 SLC7A1 SLC2A1 SLC2A3 GAPDH SLC6A14 ELF2 NOS3 GUCY1B1 SLC7A6 EIF4EBP2 IRS1 SLC27A2 VEGFA AKT1 SLC2A4 SLC7A9 SLC27A3 HIF1A EEF1A1 SLC27A1
